Paper: PMC10752680
Source: Rummagene, which extracts columns of genes from supplementary tables. Genes are given as human symbols even where the study used another organism, and not in the table's order.

Column: ACP2023-1477658.nxml--Target_gene
Caption: of 11 overlapping target genes (Figure 4(a)). After integrating the microarray and published data (**Table 3**)  Published papers on the downstream targets of miR-214-5pKLF12TGF-βE2F2CRMP5KLF5ROCK1DDX5PPARGC1BSOX4C1QTNF1ITGA7CXCR5FGF2BMP2SEMA4CTWIST1CIZ1smad4JAG1FAS ligandRAB14CLIC4CDC27TEAD1COX20zest 12BCL11B
Genes (23): KLF5 BMP2 KLF12 JAG1 C1QTNF1 ROCK1 TWIST1 TEAD1 BCL11B SOX4 E2F2 PPARGC1B DPYSL5 COX20 CDC27 DDX5 CLIC4 CIZ1 ITGA7 FGF2 RAB14 SEMA4C CXCR5
